Paper: PMC12375019
Source: Rummagene, which extracts columns of genes from supplementary tables. Genes are given as human symbols even where the study used another organism, and not in the table's order.

Column: 41467_2025_63188_MOESM5_ESM.csv--gene
Genes (1208): TRAK1, PRDM4, VCL, SEC24B, MYO10, CCDC78, LAMA2, DNAJC5B, VTA1, ISCA1, DCLK3, GRID2, FKBP9, MEIS1, RCL1, ZFAND5, QKI, COL15A1, MTRR, GUCY1B1, ANKRD31, LRAT, CASD1, PRIMPOL, FAT1, KCNIP4, FHL5, ATG12, CTSL, GRAMD2B, SEC24C, RALYL, SNAPC3, SERTAD2, IFT54, UTP15, ADSL, GNE, PDS5B, ERCC6L2, TULP4, MRPS30, GRM5, PHF21A, ARSK, COL21A1, ANGEL1, BICD2, PP2D1, CHRNB4, GPR63, ANKMY2, TTLL5, METAP1, FMN2, CAP2, TLE1, KITLG, POLK, DNAJC1, HIVEP1, FHDC1, SAT1, DUSP4, TPD52L1, MYO6, VPS54, AMPH, DEPDC1B, NECAP2, IQGAP2, UGDH, NT5C3A, SH3BP5, SRP72, ARHGAP18, RFX4, NCOA7, NRXN3, MTNR1A, RFX6, GEMIN6, PLXDC2, FBXO40, TENM3, PLEKHA5, MZT1, UBQLN1, PPAT, PTCD2, ESR1, TMEM213, CCDC28A, GUF1, ALK, LRRIQ1, PDE10A, SLC35D2, GRB10, FLVCR2, BTAF1, CSRNP3, PTPRQ, ZBTB17, SYNDIG1, REEP2, ERMP1, HORMAD2, LPCAT3, NETO1, AHI1, MCUB, FKBP6, FSHR, HECW1, SLC25A16, IDH3A, ZNF367, PHF3, GABRG1, NSA2, EIF4A3, CTC1, PRAG1, CSGALNACT1, FST, RNF152, EXO1, HNRNPLL, MAN1A2, CST3, KLF9, SPPL2B, FOXN3, SCAMP1, PES1, SPMIP7, SEM1, MXRA5, LYRM7, GCNT4, CDYL, SAP30, DDX17, GPCPD1, GABRA2, PPP3CA, PLPP1, PTCH1, CHRM3, OXCT1, OSTF1, AGPS, GRIN2B, PRR35, KLF3, PIP5K1B, TLE4, L3MBTL1, KIAA1958, CRACD, PDE3A, UHRF2, POLR3H, KCNH8, AXIN1, BTF3, RPP38, PTBP3, PUM3, SMIM19, MRPS5, BCKDHB, DAPK2, KIF2A, LRRC4C, MRTFA, RASGRF2, NFAM1, COL8A1, LCORL, CDK13, KANK3, AP3S1, ELOVL6, BASP1, CORIN, CDH19, DTWD2, NDUFA11, MANBA, ANXA10, DGKH, RAB32, SMOC2, FRYL, ACER3, ADGB, VOPP1, KCTD21, TYRP1, PHF20, MC2R, USP46, GRAMD1C, C1S, ABTB3, CCK, TMEM245, SUGCT, MPDZ, ADAMTS6, SPDYA, KEL, HOOK3, TRMT10A, SMTN, DNTT, NIPBL, ACOT9, CEP120, KCTD5, PLIN2, CLDN23, CEMIP2, EML5, ZSWIM6, GALNT15, SSBP2, LHCGR, TRIM23, ZCCHC7, SCN2A, ANKRD37, PHLPP1, BIRC6, ZBTB2, FANCC, SHLD1, DLG2, ZMYM2, ALG8, HABP4, GSTCD, SLC25A17, METAP2, PRL, SZRD1, CHD6, ESM1, PLGRKT, STON1, CLOCK, REPS1, SEMA6A, FAM241A, MLH1, UNC13A, HDAC9, CRPPA, ANO3, PGM5, CDK14, CTSO, HTR1A, SAXO1, YAF2, TBCK, PPA2, UBN2, RFX3, TMEM196, PNO1, PRKAA1, MAP3K1, DAZL, TIAM2, UGP2, NPY5R, EGFLAM, DNAJB14, LRP3, FBXO42, SPTLC1, RMI1, FGF10, SCRG1, CD83, MTMR4, FHIP1A, YLPM1, ULK4, EPHA7, GRIK2, COBLL1, LYRM4, NFIB, RTTN, SPINK2, ERBIN, MOV10L1, CCDC171, UFL1, PDE7B, MAP3K20, KPNA1, NEBL, DHX57, UBE2D3, CAPN15, FBXW11, CDH12, FUCA2, PRDM6, CHGB, DPY19L1, CDH18, CIAO2B, ADAMTS19, TMED7, PTPN6, FHOD3, KIAA1549, TRAPPC13, CCDC191, UBE2QL1, AP5S1, CLXN, LY75, CRELD2, ROR2, SLC8A1, HYKK, NEK1, RBM25, CLCN3, GNAL, ETFDH, RECK, IQSEC1, TMPRSS9, MTX3, SREK1, DHX29, LONRF1, SNX24, MINAR2, HSD17B4, SPEN, KCNV2, NEK10, TRIO, TMEM17, CRACR2A, NMT2, ABRACL, CEP78, PIP5K1C, NAGPA, NUAK1, CTDP1, RFK, PCSK2, HERPUD2, CRABP1, FILIP1, MYO16, ATP10D, HSF2, ZNF185, KIAA0825, FAM221A, DST, ITGA2, NRG1, ADAT2, RAB5A, NNT, IFT140, RORB, SLC35E4, SPRED2, PSIP1, TMEM192, SESN1, SYN3, DLGAP4, DGKQ, GAD1, TCAF2, PLK2, PPIC, GPR156, RAB1A, RALGAPB, CILK1, STARD3NL, HCRTR2, HSPG2, MIER3, POU6F2, MCTP1, CFAP44, MTHFD1L, MAMDC2, TMEM108, PDK4, VEGFC, ST6GAL1, ASRGL1, TANK, POMK, SMARCAD1, RAB3C, C1D, COL19A1, RAI14, GRAP2, CA8, SPOCK3, RIC1, TMA16, AIFM3, TNRC6B, UFSP2, MRPS27, ITCH, IMMP2L, MYO9A, MOB3B, SVEP1, ITGA9, PCGF3, PDLIM3, SELENOM, SNX13, CDK19, PHACTR2, EXD3, IL6ST, SH3GL2, SYTL3, SV2C, TENT2, FBXW7, PHF2, GHR, GREM2, SH3D19, XRCC4, TRMT6, SUB1, LTV1, FYB1, UNC5C, PER2, OCIAD1, OSBPL10, PELO, PAX7, LIMCH1, DAPK1, NPDC1, HSPB3, VPS41, NFATC1, FGD3, KCMF1, AGTPBP1, KDELR3, USP40, GPM6A, HACE1, GFOD1, TMEM267, FAM149A, NLGN4X, SORBS2, MAN1B1, PIK3R1, EMG1, HERC1, TSPAN5, MYOM2, TJP2, BBS9, PSMA4, RUFY2, DYNC1LI1, MARCHF1, TCN2, SFRP2, CXXC4, MGAT3, TELO2, RASEF, RCC2, ACTR2, MAK, UBE2E1, PALM2AKAP2, CPLANE1, GOLM1, KCNIP1, TLX3, LRRC70, CCSER1, STOX1, SLC1A3, SLC39A12, REV3L, COL12A1, PGGT1B, SLC38A9, ST13, FAM169A, PDE4D, SLC20A2, LVRN, MLLT3, BTD, CDC40, ENC1, BATF, KCNK12, CNGA1, IL1RAPL1, TBC1D32, MARCHF6, ARHGEF7, PRAM1, CCNC, OPRK1, NPAS3, HIVEP2, APELA, KATNA1, SPAG17, SYCP2L, FMN1, PTAR1, KIF21A, TMEM174, CNTN5, DNAL4, FARS2, EMCN, CDO1, KCTD15, TLL1, EED, PAG1, RBM20, FUT9, TRPM3, SETD9, UBE3A, NAF1, PTPRD, WWP1, USP3, PAPSS1, GDA, PDPK1, DIRAS2, CACNA1I, SCARF2, NTRK2, BNC2, CSNK1E, CNNM2, ATP6V1H, CES2, THSD7A, AK3, CUL1, PLAA, CARTPT, PIK3CB, ALKAL2, DMRT1, SCFD2, CROCC, AP3B1, CCDC88C, MAP1B, TMEM131L, TRDN, RELCH, NKAIN3, MRPL42, FSTL5, HMGCR, USP44, TULP3, TMEM184B, NUP155, ITPRID1, IREB2, SIN3A, ANTKMT, HPGD, XPO6, AFTPH, LPL, PARP8, EPHA5, CCDC30, SYNJ2, BORA, ARSB, TRIP4, DNAAF10, JAK2, PPID, GAP43, ANKRA2, NCAPG, FZD1, MIPOL1, RYR2, RBFOX2, CKS2, RBM48, PRLR, CDC42SE2, NALF1, FBN2, SOCS2, GINS1, EFNB2, GCG, B3GALT1, TMEM252, PCLAF, ITGA6, PELI1, CEP44, POFUT4, GAS1, ARHGEF28, DNAJC25, TRMT9B, ST3GAL3, METTL15, DDX59, FBLN2, AP3M1, ABCA13, STXBP5L, PASD1, RBMS3, MRPL28, GPX8, KAT2B, STAC, CPNE4, MGAT4A, TNKS, ATG10, NFIL3, FOXO3, KDM4C, HOPX, CPLX1, DDX4, MND1, PIGU, MSH2, NPY1R, KLHL33, UMAD1, TMEM266, ARID4B, ZFHX4, TMEM165, GFM2, TMEM171, GSK3B, CLIP4, S1PR3, FBXL7, SGTB, SH3RF1, PPL, SEC14L5, PAICS, SHOC1, TNS3, S100Z, CIB2, ARB2A, MTREX, SHC3, CBR4, SH2D4A, TRPA1, STK17A, EHBP1, TUSC3, ARL9, NFXL1, VPS50, DMRT3, DMGDH, SACK1F, ACSBG1, THBS4, OBI1, ZFYVE1, C1R, MTMR1, DGKB, ATP8A1, TBPL1, P2RX6, SLC12A7, LCNL1, MCM8, SDR16C5, MLANA, PCDH7, KCNQ5, CTNNA3, NPNT, ARL5B, HINT1, GPHN, USP37, B3GAT2, CSNK1G1, LURAP1L, TUT7, B3GNT2, SLC66A2, TESK2, LATS1, PPWD1, LINGO2, RMDN1, CALN1, LIAS, SENP6, PRKN, AVL9, GMDS, SNX2, RNPS1, TBX15, GLIS3, PTGER4, VWDE, COMMD10, SPEF2, HCN1, SECISBP2, RALY, EP300, CDKAL1, NUP210, CENPA, PCDH9, PTPRK, ICE1, SLC30A5, ACER2, CFB, KLHDC7A, SLC24A2, ALDH1A1, UGCG, MIMS1, ZCCHC2, CHSY3, ZDHHC21, IL31RA, TEC, CNOT9, ARPP21, NFYB, MSMO1, HAUS6, OTULIN, DNA2, RBM47, HEXB, FXN, N4BP2, HACD4, MATK, TRPS1, CWC27, HNRNPK, CALCR, IGF2R, ANKRD55, RIMS1, IPO5, MLH3, FOCAD, TBC1D19, LMO3, ZNF609, TIMP3, HMGB2, FAM162A, SLC1A1, SLC7A4, ZNRF2, GUCY2F, CSMD1, EGFR, FAM133B, TBX20, CDH9, ASAH1, PNPLA4, NTN1, TMTC3, UAP1L1, ACTN2, CDC37L1, MIX23, ARL14EPL, CMC1, ATXN7L1, CRAMP1, CENPC, ISL1, RAP1GDS1, ATL2, YTHDC1, CMYA5, GDNF, RGS7, WDR27, RARB, GLRA3, CPE, COMMD1, TBC1D2B, RAPGEF2, GABRB1, TRIP11, BMPR1B, FBXO11, EZH2, COL1A2, CHRNA3, TRMT61B, NDUFAF2, VANGL1, MDH1, FOXB2, IRF2, PHF14, TENM4, GAL3ST1, TMC1, PDE8B, RPS6, DGLUCY, TXNRD1, RNF38, FAM120A, MAL, VLDLR, AICDA, DTNBP1, ABCA4, SCAF8, ZNF366, ADAMTSL1, MOCS2, FGG, TMEM170B, CDK7, AKAP9, KLHL32, PLCXD3, CDC14B, CERS6, DDI2, ENPP1, GPBP1, GRM1, COLQ, EYS, OCA2, ZDHHC23, SLC27A6, ARL15, SLC25A40, UST, TRIM36, HAND2, NKAIN2, RHOH, ZNF608, WDR70, NBEA, TET2, CHRNA5, CACNB2, ARHGAP36, DLC1, LHFPL2, BRD10, SMCHD1, NLN, RNF146, GCM1, SLC4A10, ZNF618, ERCC8, TSPAN9, TPK1, STXBP5, COL25A1, CEP68, PWP1, TBC1D10A, DYNLT1, RGS17, USP35, NPHP3, HFM1, ELOVL7, HIBADH, MCIDAS, EMB, OSTC, SH3BP4, ARHGEF10L, APBA1, DOCK8, POLE4, YIPF7, VTCN1, LRRN3, ANO4, ITGB8, MAST4, KHDRBS2, PPP2R5C, GCM2, PHACTR1, MOCOS, ACBD7, DAPP1, TSPAN3, OTX1, TBCA, KANK1, SRFBP1, NME8, TGIF2, PRXL2C, SERINC5, PALLD, ZNF804B, CRLS1, DISC1, EPDR1, ASIC5, GPC5, CCDC157, DMXL1, MFAP5, AIG1, ADAMTS18, E2F3, UBA6, TP53INP2, CPNE3, KAT6B, SMC5, TCF20, CER1, LRP2, CASP3, ST8SIA4, FAABTP, OGFRL1, CFAP97, RUNDC3B, ZBTB20, TRPM6, F2RL1, PLEKHM2, HOMER1, RAB40C, RBM46, ATP2C1, ST3GAL6, EFCAB11, SKIC8, PDLIM5, SNX18, ADAM22, NPSR1, MYO3B, GLDC, PSD3, GINM1, NOVA1, NKIRAS1, SYK, KLHL2, NAA35, CSPG4, USP45, DPP4, SGSM3, ARFIP1, NDUFS4, CLASP2, FREM1, RPL15, SLCO4C1, ZDHHC22, FKBP4, CCDC34, APBB2, PEX7, SYNE1, RNMT, ZNF385D, WDR41, VPS13A, ANO10, ELAVL2, ADGRB3, HMGN3, GCNT1, UTRN, GUCY2C, TRIM2, NXPH1, SKIC3, INPP5J, TMEM242, BZW2, ANKIB1, MTFR2, ATN1, GALNTL6, AGMO, IPO11, CERT1, FGF18, DDC, TDO2, ADCY2, MORC2, FCHO2, PGAP6, HDAC2, DPH3, TOPORS, SMARCA2, SHPRH, PIK3C2G, MGAT4C, SKP2, CD180, ARL4A, NUP43, LRRFIP2, PEX3, RXFP1, PUS7L, SLC28A3, OAZ2, PAIP1, FAM135A, IL7R, F2RL2, CDCP1, IDNK, KCNN2, POLE, SHLD3, RNF170, FYCO1, KGD4, ACO2, RAMP3, PNISR, PSAT1, PDE1C, CTNND2, TTC39B, GPR141, EIF4G3, TCAIM, OTOGL, MOSPD2, CCDC152, FBXL2, SRD5A3, AGGF1, KDM3B, INTS12, SLC1A4, MED18, BCLAF1, CCDC134, NRXN1, MEOX2, RTN4R, FBXL22, SMAP1, F2R, SUSD1, CA12, TOE1, KIF18A, PHB2, SEPTIN7, NPTXR, CDK6, OXNAD1, SF3A1, FGA, CEBPG, LSM5, JMY, OTULINL, HIKESHI, DMRT2, PRR16, ETAA1, CCDC102B, ENTREP1, INTS10, SPIN1, DENND4C, PTPN9, CD164, EIF2B2, UBN1, CCNO, PEPD, SGCZ, ITGA1, PDGFC, FOXD1, ADGRG6, HAO2, NEK11, LRRC2, SLAIN2, BMPER, SEMA4D, DOK6, NFX1, GADD45G, POC5, DIMT1, GCLC, RFTN1, PRUNE2, LIFR, ARID1B, SMIM15, TTC33, ARHGEF38, RBX1, CAMSAP2, KIF27, CENPK, RNF180, TNPO1, GALNT7, RNGTT, KRIT1, TMEM106B, AUH, TGFB3, MEI1, PCSK5, MATCAP2, HGSNAT, ABCA1, LNX1, ZC3H7B, ABHD17B, CHIC2, JPT2, KCNMA1, SNX25, MAP7, CSNK1G3, DNAJA4, CNTNAP2, TNFAIP8, TACR3, LPAR1, AGR3, AZI2, SLC2A12, DMC1, SLF1, RPL34, NR1D2, GLRB, CENPH
